Paper: PMC11854703
Gene lists read by software from the paper's tables and supplementary files (Rummagene). Names were converted to human gene symbols, whatever the organism studied; row order is not kept.

Column: entropy-27-00175.nxml-Table_4-Fault_Size_mm
Genes (6): F8 F9 ATP5PF F3 F2 F5
